Paper: PMC10984197
Gene lists read by software from the paper's tables and supplementary files (Rummagene). Names were converted to human gene symbols, whatever the organism studied; row order is not kept.

Column: ijgm-17-1233.nxml-Table_2-B
Genes (19): CD200, ICOSLG, CD48, TNFRSF14, CTLA4, LGALS9, CD80, PDCD1, VTCN1, CD86, PVR, NECTIN2, TNFSF18, TNFSF4, CD70, PDCD1LG2, CD274, HHLA2, VSIR
